Paper: PMC5622196
Gene lists read by software from the paper's tables and supplementary files (Rummagene). Names were converted to human gene symbols, whatever the organism studied; row order is not kept.

Column: Table3.xlsx-Germline-Gene
Caption: alterations between 10–20% VAF (Table S1), Loss of Heterozygosity (Table S2), and Germline (Table **S3**)  Click here for additional data file
Genes (604): AARD, ABCB1, ABCF3, ABI3BP, ABO, ACADS, ACAP2, ACKR5, ACOX3, ADAM8, ADAMTSL1, ADGRL2, ADH1C, ADRA2C, AGK, ALDH3B1, ALKBH1, ALLC, ALPK2, AMIGO3, AMOTL2, AMPH, AMZ1, ANK3, ANKLE2, ANKRD20A1, ANKRD31, ANKRD36, ANKRD36B, ANKRD36C, ANKS1A, ANO7, AOAH, AP5B1, APBA3, APOB, APOL4, AQP12B, ARHGAP30, ARHGEF1, ARHGEF5, ARL10, ARSI, ASAP2, ASB12, ASNS, ATAD5, ATG3, ATR, B3GNT5, B9D1, BAGE3, BBS10, BCL10, BCLAF1, BEND4, BICD2, BIVM-ERCC5, BMAL2, BMP3, BORA, BRCA2, BSPRY, BTBD8, C12orf60, C17orf100, C19orf12, C1orf167, C1orf210, C22orf42, C4orf51, C8orf74, CA5A, CALHM4, CAPN10, CARD6, CARMIL2, CATSPERE, CBLC, CBR1, CCDC116, CCDC61, CCDC88C, CD101, CD200R1L, CD207, CDC27, CDCP2, CDHR2, CDHR5, CDK12, CDKN2AIP, CEACAM20, CEP350, CEP72, CFAP107, CFAP251, CFAP47, CFH, CFTR, CGB3, CGN, CHD7, CHM, CIDEB, CLDN19, CLPSL1, CLSTN3, CNN2, CNNM3, COL26A1, COX8A, CPSF1, CRACD, CREB3L1, CREB3L2, CSMD1, CSNK2A3, CTAGE15, CTAGE4, CTBP2, CWC15, CX3CL1, CYP4F8, DCAF8L1, DCAF8L2, DCANP1, DCD, DCHS2, DDI2, DDX11, DEFB128, DEFB132, DENND1C, DENND2C, DEPDC7, DGAT1, DGKK, DHX29, DHX37, DIAPH3, DIXDC1, DMAC1, DMD, DMKN, DMXL2, DNAH1, DNAH12, DNAH14, DNAH3, DRC7, DSC1, DSPP, ELL, ELP4, EPSTI1, ERCC8, ERICH3, ERLN, ETFB, ETV7, FAM13B, FAM186A, FAM47B, FAT4, FBP2, FCGBP, FCGR3A, FCRL4, FITM2, FNDC11, FNIP2, FOXD4L5, FOXI1, FOXRED2, FRAS1, FREM2, FRG1, FRG2B, FRMD3, FSD2, GARIN5B, GDNF, GGT1, GGT5, GINS4, GLT6D1, GOLGA6D, GOLGA8O, GPATCH4, GPHB5, GPNMB, GPR179, GPR50, GYG2, HAVCR1, HBQ1, HCN4, HEATR4, HIBCH, HIVEP1, HLA-A, HLA-B, HLA-C, HLA-DOA, HLA-DQA1, HLX, HNRNPCL2, HOMEZ, HR, HRNR, HSPD1, HSPG2, HYDIN, IDO2, IFI44L, IGFN1, IGSF10, IGSF3, IKZF2, IL17RD, IMPA1, IMPG1, INPPL1, JADE1, JPH1, KCNA4, KCNA7, KCNN3, KCP, KIAA0040, KIAA1210, KIAA2013, KIR2DL1, KIR2DL3, KIR2DS4, KIR3DL1, KIR3DL2, KIZ, KLC4, KLK11, KLK7, KLRF1, KMT2C, KNDC1, KRT6C, KRT72, KRTAP10-6, KRTAP10-7, KRTAP13-1, KRTAP19-6, KRTAP4-3, KRTAP7-1, KRTAP9-1, LAMB3, LAPTM4A, LCE4A, LENG9, LGALS9C, LMO7, LMOD3, LNP1, LOC102724428, LRP4, LRRC41, LRRK2, LRTM3, LTBP4, LTV1, LYAR, MADCAM1, MAGEC1, MAMSTR, MAN2A1, MAP2, MAP3K19, MAP7D1, MAPK8IP2, MATCAP2, MFHAS1, MFSD12, MGAT4B, MICA, MIDEAS, MIS18BP1, MMEL1, MMP12, MMRN1, MON1A, MOV10L1, MROH6, MRPL53, MSH2, MST1, MTCL1, MTMR4, MTUS1, MUC12, MUC16, MUC20, MUC4, MUC6, MUSK, MXRA5, MYBBP1A, MYO15B, MYO1C, MYO1E, MYO1H, MYO7A, MYOM3, NACAD, NAP1L2, NBPF1, NBPF10, NBPF6, NCAM1, NCK1, NEB, NEFH, NEURL3, NEUROG3, NFKB1, NIN, NLRP9, NOMO1, NOX3, NPAP1, NPIPA5, NPIPB5, NPRL3, NR2E3, NR3C1, NSD1, NUP210, NUTM2A, NUTM2G, NXPH4, OBSCN, OR10A6, OR10AD1, OR11G2, OR11H2, OR14A16, OR2A14, OR2B11, OR2C1, OR2T10, OR2T2, OR2T4, OR4A16, OR4B1, OR4C3, OR4C45, OR4D6, OR4F17, OR4L1, OR51F1, OR51I2, OR56A5, OR5B3, OR5H6, OR5K4, OR5M1, OR6C1, OR8G5, OR9K2, OSCP1, OTUD7A, PADI6, PAK1IP1, PARP4, PCDH11X, PCDHA1, PCDHB6, PCDHB9, PCDHGB3, PCDHGB6, PCK2, PCMTD1, PDE4DIP, PELP1, PGPEP1L, PHLDA1, PHRF1, PIDD1, PKD1L3, PKDREJ, PLCD3, PLCG2, PLEC, PLEKHA2, PLEKHG1, PLEKHG4B, PLIN4, PLK5, PLPP7, PLPPR4, PLXNB1, PLXNB2, POLH, POLI, POM121L12, POTED, POTEE, POTEJ, PPIAL4G, PPP2R3C, PRAMEF1, PRAMEF11, PRAMEF2, PRB1, PRB3, PRDM9, PRIM2, PRKCSH, PRKDC, PRM2, PROSER3, PROZ, PRR21, PRRC2A, PRSS1, PRSS3, PRSS38, PRSS48, PSG7, PSRC1, PTBP3, PTPRCAP, PTPRZ1, PWP1, QRFP, RAI1, RAPGEF5, RASAL3, RBFA, RBM19, RECQL4, REG4, RELN, REV3L, REXO1, RGPD3, RINL, RIOK2, RNF175, RP1L1, RPN2, RRP12, RTL9, RXFP3, SARM1, SBF2, SCP2D1, SEC16B, SEC22B, SELE, SFXN5, SH3TC2, SHANK2, SHC3, SHISA9, SIGLEC12, SIPA1L2, SKIC2, SLC22A14, SLC2A9, SLC38A10, SLC38A3, SLC45A1, SLC46A3, SLC6A15, SLC7A13, SLCO1B3, SLIT3, SMAD5, SMG5, SMLR1, SNPH, SNX9, SPAG17, SPATA12, SPATA2L, SPATA31C1, SPATA31C2, SPDYE5, SPON1, SPTBN5, SSU72, STK11IP, SYCP2, SYNE4, TAGAP, TAS2R19, TAS2R30, TAS2R46, TBC1D26, TBC1D9B, TBCK, TC2N, TCEAL2, TCEAL6, TEKT4, TEP1, TERF2IP, TESK1, TET1, TET3, TEX13A, TFEC, TG, THBS4, TIGD6, TLR10, TMC2, TMEM179, TMEM247, TMEM259, TMEM59, TNS1, TNXB, TOB2, TOE1, TOP1MT, TPSB2, TPSD1, TPTE, TRIL, TRIM39, TRIM51, TRIM68, TRIOBP, TRPV6, TSGA10IP, TSPOAP1, TTBK1, TTC24, TTN, TUBE1, TUT7, TXLNB, TYW1B, UBASH3A, UBE3A, UBOX5, UBXN8, UCHL1, UGT2B15, UHRF1, UNC93B1, USF3, USH2A, USP17L7, USP6, UTP3, VCF1, VCF2, VCX3A, VEGFC, VIRMA, VN1R5, VOPP1, VPS11, WDR3, WDR87, WWTR1, XIRP2, XKR3, XKR5, YTHDF3, ZBTB47, ZCCHC8, ZDBF2, ZFHX4, ZFP69, ZFYVE16, ZFYVE19, ZKSCAN7, ZNF165, ZNF2, ZNF219, ZNF274, ZNF324B, ZNF354C, ZNF451, ZNF480, ZNF518A, ZNF528, ZNF595, ZNF662, ZNF717, ZNF735, ZNF740, ZNF764, ZNF790, ZNF853, ZNF98, ZNG1F, ZP3, ZSCAN26, ZSCAN31, ZSCAN5A, ZSWIM4

Column: Table2.xlsx-LOH-Gene
Caption: (VAF) (Table 1). Somatic alterations between 10–20% VAF (Table S1), Loss of Heterozygosity (Table **S2**)  Click here for additional data file
Genes (76): ABCB1, AKAP6, ALG1L2, ANKRD2, ANKRD36, ANKUB1, ANTXRL, ATXN1L, BBX, CASKIN1, CCDC61, CCSER2, CELSR3, CNTNAP5, CSNK2A3, DNAH11, DNASE1L3, ENG, EXOC3L1, FCF1, FPR1, FZD9, GREB1, HAAO, IFNA7, IGSF10, IL12RB1, KCNJ12, KCP, KIAA1671, KRTAP10-6, KRTAP4-6, KRTAP4-8, KRTAP9-1, LRTM3, MUC12, MUC16, MUC4, MYH13, MYH14, MYH4, MYO15B, NAIF1, NCOR2, ODAD1, OGDHL, PGA3, PHRF1, PIGZ, POTED, PRAC2, PTPRN2, RAD51AP2, RBMXL1, RIF1, RMI1, RYR1, SP100, SPDYE6, SVIL, TMED6, TTC3, TXNDC16, UBAC1, VWA8, WDR38, WFIKKN2, ZNF181, ZNF519, ZNF595, ZNF681, ZNF735, ZNF761, ZNF83, ZNF888, ZPR1

Column: Table1.xlsx-Somatic_10-20_VAF-Gene
Caption: The overall somatic exome mutation burden was low (Table 1, Figure 1A, and Table **S1**)  Click here for additional data file
Genes (29): ACAP2, DMXL1, EBF2, FLT3LG, FRG1, IQCH, KIR2DL1, KIR2DL3, MUC6, MYL1, MYO1A, MYO5B, NEK6, PAPSS1, PCDHB12, PCDHGB4, PLEKHO2, POLE, PRSS3, RAI1, SLC2A1, SLC2A4RG, TAS2R43, TPSAB1, TRADD, TRIP10, TUBA3E, VPS41, ZNF688

Column: fphar-08-00652.nxml--Gene_chr_start
Genes (15): CFAP74, GASK1A, GGTLC2, IDH2, NAXD, NCKIPSD, OR2T35, OR4N5, PLEKHG5, PRB2, RIC8A, SPATA31F1, TP53, TREH, ZNF683
